Paper: PMC11545624
Gene lists read by software from the paper's tables and supplementary files (Rummagene). Names were converted to human gene symbols, whatever the organism studied; row order is not kept.

Column: jir-17-8165.nxml-Table_1-Gene_Name
Genes (6): CCNB1, CDC20, LDHA, PKM, PLK1, PTTG1

Column: jir-17-8165.nxml-Table_2-Gene_Name
Genes (26): ATP5F1A, COX4I1, COX6A2, COX6B1, COXFA4, CYC1, NDUFA1, NDUFA10, NDUFA12, NDUFA2, NDUFA6, NDUFA8, NDUFAB1, NDUFB10, NDUFB11, NDUFB3, NDUFB4, NDUFB6, NDUFB7, NDUFS2, NDUFS5, SDHB, SDHC, UQCRB, UQCRC2, UQCRFS1
